Paper: PMC13095569 (part 2 of 2)
Gene lists read by software from the paper's tables and supplementary files (Rummagene). Names were converted to human gene symbols, whatever the organism studied; row order is not kept.

Column: Table3.xlsx-glm-Gene
Genes (378): HTATSF1, NMT2, CLASP2, CCT2, OTUD4, ZNF506, RAN, SF3A3, RPL11, ADSL, MFNG, MATR3, RPS2, DDX28, ZFP36L2, HNRNPA0, ILF2, PDCD2, SNRPF, PDHX, IARS1, RPL31, NAP1L1, POLR3F, CILK1, EIF3H, THOC1, ZNF146, FUT8, COX4I1, EIF3K, CEBPZ, CCND2, PCM1, CYP2U1, FAM3C, ACADM, PUM3, NUP42, PEX1, CREBL2, PAICS, RPS19, IKZF2, HNRNPH1, RPL41, CASP8AP2, RPL37A, RPS27A, FARS2, TCEAL1, RPL19, SLC25A5, CNOT7, FNTA, GTF3C3, DCTD, RPL36A, CEP290, ZNF765, RPL5, CSE1L, SMARCA5, SH3YL1, PDCL, LSM5, CAPRIN2, MPHOSPH9, LEPROTL1, ITM2A, ZFP82, MTERF4, CEP68, RPS3A, RPS9, ERCC5, COX6C, COX7C, RPS29, GCC2, HINT1, RPS24, PPP1CC, CNPY2, NDUFB8, BICD1, CDC25B, CENPC, RPS21, RPS27, RPS11, EEF1G, RPS15A, CCT6A, CEP57, FCRL3, LOC100996696, DNAJC24, USPL1, HNRNPA1, MORF4L2, LARP4, AFG3L2, DKC1, BRWD1, ICAM2, PURA, RPS18, CEP104, SUPT7L, RPL13A, NUP88, RPS5, RPL9, SNRPE, RPS15, RPL18A, TPP2, TMEM135, OFD1, EIF3A, KLHDC1, SRSF10, PEX3, GARRE1, DCAF13, CDK4, SRP9, RPLP2, CDC42SE2, UBE2N, DHX15, POP5, GPRASP1, RPL23, IMPDH2, RBIS, ZMYND11, SIVA1, RPS8, ITGB3BP, BET1, ARL1, NBEAL1, HLTF, DARS1, BMS1, RACK1, PSMD10, ZNF140, PRKACB, MMS19, ANAPC5, UMPS, TRIM37, DVL1, PKIA, RPL6, ZNF621, UBA2, LDHB, HMGN1, EIF5B, IPO7, ACYP1, NUCLEOLIN, GLO1, RPL4, RPP30, SPAG16, ZC3H12D, RPS25, NUFIP1, CBR4, TARBP1, MRTFB, NDUFS3, RPL32, NPM1, CMPK1, SRSF3, PKD2, ZNF121, CTDSPL2, UBE2D2, RPS4X, RCN2, PHC3, FAU, RPL10A, MRPS14, LCMT2, BLCAP, THEMIS, RPLP0, BMI1, ERGIC3, KRIT1, NAE1, RPL23A, MBTPS1, NKTR, PGRMC2, CRYZ, TTC3, BTG1, TBC1D4, PHB2, NKRF, ZNF644, MTERF1, PTPRCAP, CCT4, TXLNG, SNRPD2, EEF2, PTPN11, C22orf39, TENT4A, TSN, SSBP1, MCM3, DCK, C15orf40, AIP, TCEA1, ZNF138, DYNLT3, SLC7A6, RFX5, RPL30, KTN1, ABCE1, SKIC3, NACA, TRIM13, TBP, RPL8, C18orf32, PRKD3, SCAF8, DLG1, TRAF5, COX11, ANXA2, HDAC9, UCHL5, ZNF107, RPS10, RPS7, TMEM243, EIF3D, BUB3, LUC7L3, MTR, NSA2, RPL12, HNRNPDL, SYPL1, COIL, EEF1E1, SIAH1, ZNF101, ANKRD13C, FAM216A, DIMT1, RUVBL1, RPL35, ZNF85, SRSF11, PRP4K, ASF1A, EEF1A1, ADNP, ZNF26, C11orf58, EIF3M, HDAC2, KIF2A, PPIH, GTF3A, ZBTB5, RPLP1, AKR1B1, PPIA, TIA1, PTDSS1, HADH, TRIM32, CUL5, RPS6, TDRD3, ZNF260, NUP133, ARMCX5, IFT80, TCERG1, TOX, RPL38, GOLGA4, CD52, GATD3, TOMM20, METAP2, OXCT1, SLC39A6, IGBP1, STK39, NDUFAB1, FOXO1, PTPN4, EIF3F, MDH1, SET, PWP1, MRPL57, CCT3, ZMYM4, RPS20, RPL27, SSR4, RFTN1, RPL24, EIF4A2, MDFIC, HMGN4, PPP1R2, RPS17, DDX10, RPL7, C4orf46, NELL2, CREBZF, MAP3K4, PRIM1, NARS1, KRR1, PARP15, DYRK2, ZNF831, LANCL1, RPL37, RPL21, TRAPPC6A, SARAF, EPRS1, MEX3C, MRPS27, CCDC14, RPL29, AP3M2, RPS23, RPL18, ATMIN, CD96, CCSER2, KHDC4, CCNC, TRIM28, FDX1, EEF1B2, TOMM70, ZNF195, UTP25, RPL10, STARD7, DDX1, RFK, LSM7, RPL34, AIMP1, RPS16, ST6GAL1, MLLT3, ITGA6, KRABD4, KLHL3, ZNF382

Column: Table3.xlsx-svm_rfe-Gene
Genes (1343): CEP78, CHIC1, ZNF621, PKIA, YTHDC1, ZNF268, KLF12, ZNF789, CFAP97, SHQ1, RNF113A, IER3IP1, MRPS21, LBH, NUP88, THAP12, NUP210, ZNF765, MANEA, ATOSA, ARL14EP, COX18, SMIM14, MRPL46, SMARCA5, SLC7A6, IGIP, ZFP1, ZBTB33, RPL37A, PTER, MAK16, GTF3A, TRIM37, ZNF507, OXCT1, THAP9, ZNF75A, ZBTB2, CCDC91, NDUFB8, RPL21, MCUB, IPO5, REV1, SLC39A10, TAF9B, NAXE, MSI2, SIAH1, PRKAB2, THNSL1, SMARCE1, ZNF304, DZIP3, HADH, MTERF1, UCHL5, HNRNPA3, SMAD3, TCF12, PTCD3, SUCLG2, RWDD1, EIF2A, SCAI, CHD9, UPRT, CAMK4, TAPT1, SNX4, RPL37, CCT2, EIF3E, DIPK1A, ZNF22, MAN1A2, HACD3, SLC39A6, HMGN1, ZNF383, HACL1, TUBB, C12orf57, DPY19L4, ARID4B, ANGEL2, SLC16A10, GOPC, BACH2, FLVCR1, NBEAL1, MDH1, NOL8, DKC1, ZNF235, RBM4, POLR1F, ZNF606, RNASEH2B, SLC25A6, KCTD6, RPP30, RPAP3, ADO, XPA, ZFAND1, HNRNPC, ZBTB10, NLRC3, URI1, PREPL, CLIP4, SMAD5, SMDT1, LSM5, ZNF879, METTL18, GPALPP1, TRIM32, ATRAID, ZXDA, TMEM230, TBC1D32, VPS50, ANKRD46, COX6C, COX20, WDR36, ATP2B1, LIMD1, CEBPZ, NOSIP, FUBP1, NSA2, NUFIP1, ALDH18A1, BCCIP, AP3M2, SIVA1, RFX5, ZNF831, TMEM263, PPIL1, IFT25, ATP6V0A2, KHDC4, NDUFAB1, PAQR3, NFATC2IP, IMMP1L, SUN1, ATXN3, TASP1, UBA2, GGCT, RPL5, FAM220A, ANAPC16, WDR43, C12orf43, RPS3A, ECHDC1, SRSF7, NAP1L1, PURA, C10orf88, RCAN3, COX4I1, NEMP1, CYP4V2, PUM3, HELQ, ZNF678, NUP133, ZNF180, ICOS, BTG1, THOC2, PIGY, BCLAF1, ZNF253, JAGN1, MFNG, AFG3L2, PWWP2A, SRPRB, TMEM203, ZCCHC9, OBI1, PCYOX1L, RIOK2, RPL36, EEF2, RPL29, ZNF227, CRTAM, MAP4K3, NUCKS1, NUCLEOLIN, MTERF3, TXLNG, FAM3C, MRPL30, PHB2, BLOC1S4, CCT6A, RPL9, SUGT1, TAF1A, MORF4L2, RPL6, RBM12, MRPS18B, ZNF286A, KTN1, MEX3C, RABEP1, UPF3A, LPXN, RRAS2, KLHL36, CTDSPL2, ZBTB14, DCTD, EDF1, RPL35, AMIGO2, ZNF211, REV3L, PHF6, EIF3K, MBIP, RPS3, SSBP1, PPAT, RGPD3, NDFIP1, CCND2, GPN1, FAABTP, CAND1, TMTC3, TMEM161B, NAPEPLD, HNRNPH1, KIAA1143, WDR74, XPOT, MRPL3, STK39, ZNF529, RUVBL1, SCML1, SEPSECS, PIGK, MTF2, ATMIN, AIP, LRRC8D, AIMP1, HNRNPDL, TSN, DNAJC2, TMEM106B, TMEM138, LRRC40, POLR2H, NELL2, ZBTB1, TMA16, PIGP, CILK1, HACD2, SNRPD2, KDSR, NOLC1, TSPYL1, BBIP1, PSME4, TIGD2, PWP1, DDX18, COX7C, ZDHHC21, RPS29, FUT8, DMAC1, EIF3G, MTO1, RPS19, ZNHIT3, MIGA1, ZMYND11, SEC22A, ZMAT1, DVL1, BTAF1, PUM2, ADNP, NEK1, APEX1, SMURF2, ZNF45, ZNF30, NOP58, CEP41, COMMD6, RPAIN, ZNF146, ZBTB41, PCM1, RDH11, ZNF121, RPL34, SDR39U1, C18orf32, RPL39, ZNF420, KLHL24, EPRS1, EIF2D, ANAPC5, PNN, RPS4X, RPL18, ZNF706, DNAAF2, POGLUT1, EVL, ALG10, RPS18, ASCC3, MAGEH1, TGDS, DNAJC21, PLPP6, RNF125, RBAK, UBE2D2, TTC3, DPP8, UXS1, NAE1, DDHD2, TMA7, CD3G, RPL10, SCAF8, N4BP2L1, MTPAP, TARBP1, TFB2M, MPHOSPH10, CIPC, NIT2, EIF4A2, FAU, PDHB, MFSD6, HNRNPD, TYW3, PHAX, SACS, LCORL, MAPKAPK5, NMT2, TMEM18, ABI2, METTL23, SNRPF, CNOT9, ABHD14A, FBXO25, GLCCI1, INPP4B, ITM2A, MSANTD4, LRPPRC, TM9SF3, CAMK2D, PRMT2, PDCL, UFC1, DNAJC24, PPIA, HINT1, HOOK1, GOLGA4, TYW1, CDK4, RTRAF, EEF1A1, TPP2, SBDS, SREK1, CERS6, METTL14, FUNDC1, PPP1R2, PABIR2, ZNF506, GATD3, CREBZF, RPS27, EHBP1, POLR3F, KRABD4, RPL7, CDC25B, RPL15, ARL1, TBP, FAM216A, TUG1, CBLL1, RPL23A, BMS1, FCF1, ZNF644, RPS5, P2RY8, CIAPIN1, GTPBP8, ZNF721, PTPN4, WWP1, ZZZ3, TRAF5, MRI1, ZNF101, MAN2A1, MLLT10, ARL5A, HSPA14, PSMD10, PRMT6, RPL32, PARP15, RPL11, CNPY2, UMPS, TTC39B, CCDC66, RANGRF, SREK1IP1, DENND6A, ZBTB4, LPIN1, SET, ZNF567, KRR1, LCMT2, ZNF512, ARMC1, ZC3H14, ZNF138, HP1BP3, RFC1, PSMG4, CMTR2, HNRNPA1, RPL12, NDUFA12, SAE1, CAPRIN2, FARS2, CDC37L1, SLC35A3, TMEM204, RPL18A, RPS25, PTPRCAP, IL7R, CBR4, SPAG16, TMEM126A, MRPL32, NSMCE3, NUDT21, DNAJC19, COX16, AP5M1, CASD1, LAGE3, CYP2U1, ZRANB2, POC5, FASTKD1, FAM135A, PRRC1, MAPK8, OSBPL3, CASP8AP2, IGBP1, HTATSF1, ETS1, TOMM22, LDHB, FNTA, UCKL1, CRYZ, ZNF736, PRKRA, SSR4, COMMD2, GPAM, LARP4, CCDC50, RPS15, C15orf40, IPO7, SMC3, NUDCD2, ARFGEF2, HEATR5B, KIF2A, STMN3, RPS28, ZC3H8, RPS7, HDHD2, KMT2A, RPLP1, CCT4, IMPDH2, GOLGA6L4, TRIT1, AEBP2, PRP4K, CD3D, SCOC, PM20D2, TMEM41A, CCDC88C, BIRC6, NARS2, SFT2D3, ICE1, UBE2V2, CHML, INTS13, DTD2, DCAF17, RPL4, SLC25A17, RPS23, ZNF26, RPS6, DFFA, XPO4, KPNA5, GNL3, ID3, SKIC3, CCDC25, PRIMPOL, VEZT, TMEM14A, ZNF83, KPNA3, ELK3, HYLS1, BRWD1, GCSAM, TRIM44, TENT4A, FYTTD1, SATB1, PRPF38A, BTF3L4, ZFP36L2, ZNF766, NHLRC2, ZNF84, CAAP1, CLOCK, ZBED5, ZNF280C, PDS5A, MRPS27, CUL5, C19orf53, ATP5F1A, SNX25, DDX46, TC2N, TSLIG3B, RP9, NGDN, RPS6KB1, CCDC14, LRATD2, UBE2I, CEP120, FAM169A, TCERG1, SRSF3, SFPQ, PPP1R8, PTMA, DDX28, RLIG1, EIF3L, SHPRH, ZNHIT6, SUB1, ZNF664, SRSF10, NXT1, VIRMA, ARGLU1, CFAP298, ZMYM4, RIOX1, ALKBH8, LOC100996696, RPS16, AGMAT, CCNC, SERINC5, C22orf39, PSIP1, CMSS1, NIP7, RPS17, MYO9A, AGPAT5, RINT1, MTX3, PHC3, ITGA4, SERBP1, MRPL43, PIBF1, ACADSB, CD47, HIBADH, STAMBPL1, GCFC2, TTC19, SRSF6, PABPC1, ZNF320, TLE5, ZNF107, EIF5B, TMEM64, NOL11, HMG20A, CFL2, VPS13A, HLTF, TRIM28, TCEAL8, FCRL3, RAB22A, CYP2R1, CD2, PEBP1, RPL7A, FKBP3, GOLGA8A, UTP15, ARF6, SMC6, RPS21, OXLD1, ZFP90, LETMD1, HMGN4, FAM76A, ZNF260, ARHGAP5, DDX10, RPL30, GIMAP7, VMA21, NSD3, NDUFS3, EPHA4, RPLP0, TTC27, TRABD2A, MTLN, C4orf46, FCMR, ATP8A1, CNIH1, ZSCAN32, CRY1, EIF3A, NOG, RPL23, TOMM20, PDCD2, RNF170, TOGARAM1, SF3A3, UBE3A, SINHCAF, MOAP1, RPL8, OXNAD1, TMEM243, ADH5, RFK, WDR89, ORC3, EEF1D, ZNF248, APOLD1, MRFAP1L1, ADSL, FRS2, HACE1, UTP25, EXOSC6, UHRF2, CCNG1, DOCK10, DLAT, MDN1, PRICKLE4, DCUN1D4, ZFP62, NFYB, ABHD17B, PALB2, NMD3, ZNF627, RPSA, ZNF738, ZC3H6, TMEM128, BDP1, ST6GAL1, ZNF614, MSH2, RABGGTB, SLC66A3, PEX3, JMY, ZNF571, STT3B, ELK4, NT5DC1, NAA30, ISOC1, PPWD1, DDX50, MRPL54, NUP54, OCIAD2, HYCC1, TADA1, BUB3, ATXN7L3B, APRT, CYLD, RPF2, ENOPH1, CEP104, PTDSS1, HIGD2A, SYNJ2BP, PDCL3, NSMCE1, EEF1AKMT2, PNRC2, RMP64, PPP3CC, FXN, USPL1, C1QBP, LIN52, NARS1, MEF2C, BICD1, UTP23, TAS2R14, RBM26, RBL2, MAP3K4, MCCC1, TRMT112, PDHX, PTRH2, THEM4, PRIM1, ORMDL1, CEP95, PNISR, CENPC, PPIL3, EEF1E1, CSTF2T, ATM, RALGPS2, MRPS30, WDR3, YARS2, CCSER2, MTERF4, PAPOLA, SNAPC5, NR1D2, AP3M1, MGAT4A, ZNF226, CEP68, MRPS9, RBIS, NHP2, ZNF550, YAE1, CD96, PLEKHA1, SPIN1, EIF4B, ATXN10, TMEM170A, CD27, PPP1CC, LYRM4, ZNF14, METAP1, MRPL39, LYRM7, DPH5, GTF2H3, QSER1, DGCR6, ALKBH7, BMI1, ATP5MG, GORAB, RALA, EID3, RPL27, TRAPPC6A, MS4A1, SUPT7L, MPRIP, GPHRA, ZNF32, ZMYM1, ZNF91, ICE2, MRTFB, PRPF39, TIA1, TMEM209, ARMCX5, ITK, CDC42SE2, LEPROTL1, TTC39C, LANCL1, MRPL1, AKAP7, NOB1, CYFIP2, RUFY3, MDFIC, OTUD4, LSM14A, SYTL2, DDX5, DCAF13, COX14, METTL4, GPD1L, ZNF540, GALNT12, PEX1, HCFC2, SEH1L, ZNF92, RBBP4, THUMPD1, SELENOH, MRPS31, DGKE, TRIM59, NUP35, CHD6, DOCK9, RALGAPA1, PHF10, LEF1, FOXO1, KBTBD8, USP16, TCEA1, ZNF559, TRMT10C, TARS3, GTF3C3, ZBTB5, MRPS26, TRIAP1, SEC63, RASGRP1, MRPS25, SMIM20, PRMT3, AIRIM, RPS27A, POP5, PCID2, IMP3, RAPGEF6, NUP107, HAUS3, DENND11, RFX7, ZNF266, RPL3, ZNF813, TBC1D31, CEP57, TSEN15, DCAF16, WDR75, TNFAIP8, NACA, WDR54, SLC38A1, SRP72, BEX4, RPS24, NIF3L1, EMG1, ILF2, NOA1, CPSF6, SLC25A32, FNBP4, TPRKB, UFM1, ZNF558, ATP5MC2, APPL1, BOD1, SARAF, DCK, UBE2N, PKD2, SLC30A4, MBTPS1, TRMT61B, CLNS1A, ZNF439, RPS20, YEATS4, CNTRL, CHMP7, ZNF639, IKZF2, DFFB, NDUFAF8, MOSMO, RPL24, TMEM42, EEIG1, ZNF329, EIF3F, THUMPD2, S100PBP, PUS1, RFXAP, UTP4, RRN3, MFSD8, ABCE1, ALG2, CDKN2AIP, ZNF468, OFD1, NAA40, PMS1, TRUB1, IFT80, TMEM50B, BIRC3, EIF2S3, RPL31, ETAA1, NSUN2, NPM1, SRP9, TAF4, SLC26A2, MCM3, GIMAP6, PRKD3, RPL41, ZNF404, U2SURP, PPP2R5E, CSPP1, WDR11, UBP1, PLCXD2, MBLAC2, STIM2, CCNB1IP1, SMIM19, SYPL1, PRKACB, PAICS, BLCAP, MRPS33, ANKRD10, SP4, KAT6B, GPR183, MIMS1, OXSM, TUBE1, SLC25A46, LSM7, CMPK1, ZNF184, DIS3L2, MRPL9, ZNF382, ELP2, SLC16A7, GPATCH11, FBL, GMPS, GNPDA2, TDRD3, COX11, HSF5, UPF3B, PGRMC2, NUS1, ITGA6, MRPS24, VPS51, ERCC1, C11orf58, LSM11, CSE1L, CD52, MIS12, LIN7C, MATR3, SEPHS1, DOP1A, ZNF395, MRPS14, GOLT1B, MAP9, ARL10, FBXO31, GPRASP1, ZNF708, MOCS2, GLO1, MTREX, EXOSC8, LY9, EEF1G, RPL36A, ANXA2, ABHD10, POLR1C, PFDN5, EFR3A, ZNF570, PACC1, TRAT1, ATR, USP14, RPL13, MLLT3, NAA15, TSPYL4, KIZ, TRMT11, ACADM, COIL, ZNF605, NFATC3, CFAP68, GTF3C4, USE1, ZNF711, CDK17, HNRNPU, PJA1, USP45, IARS1, SGPP1, TPR, MRPS28, SS18L1, PPIH, RAB30, N4BP2, EIF3H, LRCH1, ZNF85, MICOS13, ATL2, WASL, EEF1B2, TBC1D15, HMGN3, GFM1, DUS4L, MDM4, EXOSC7, INTS6L, MRPL48, GCOM1, CNOT7, TASOR2, G3BP1, TSHZ1, ZCCHC8, CETN3, PRKCH, PTPN11, NUP42, ERCC5, TMEM267, PPHLN1, RPS15A, FOXP1, EIF3M, ADPRM, MRPL57, RPL14, DUSP12, ZNF302, DENND4C, MKRN2, RACK1, RPS11, ZNF430, SETDB2, ZXDB, RPL38, RSAD1, KLHL3, PPP1R16B, PRAG1, NAA25, PLEKHA8, GGA2, TIMM9, BTF3, ANKRD13C, AKR1B1, MPHOSPH9, ZMAT3, TMTC4, RPL22, PABPC3, BET1, METTL5, SLAIN1, CMC4, FYN, PRPF40A, CREBL2, THEMIS, EIF3D, ZFP3, DYNLT3, KIF3A, PLRG1, NDUFB2, SMC5, LYPLAL1, TMEM135, SMYD2, KDM2B, ZFP82, TBC1D9, METTL3, ZNF600, UTP6, CHD2, HNRNPR, TMOD1, PITPNC1, ESYT1, TBC1D4, PDP1, TOX, ZCCHC7, MAN1C1, LUC7L3, MRPL50, MMS19, VPS36, ATAD1, PLXDC1, RPL35A, ZNF195, MTR, ZNF680, RBM17, ITGB3BP, BZW2, MSANTD2, LSM8, RPL13A, DIMT1, MRPL34, ERMP1, RPS2, ESCO1, ZNF709, ESYT2, STARD7, SH3YL1, NKRF, EID2, UBE2Q2, OSGEPL1, TOMM70, ASF1A, RPL7L1, RPUSD4, BBS2, UFL1, KANSL2, ZBTB44, NDUFAF4, TOP2B, DYRK2, C8orf33, TCEAL1, FDX1, UTP14A, MRM3, RORA, RPS10, ARIH2, ZNF677, MLLT11, MRPL45, RPS12, HNRNPA0, DLG1, CUTA, TRPM7, DAP3, SRSF11, RAN, FAM162A, MRPL11, NDC1, STYX, PDE7A, CARNMT1, ZNF827, KRIT1, PPA1, RSL1D1, SMARCAD1, ICAM2, TATDN1, DHX15, HDAC2, CNKSR2, SLC25A5, UXT, DDX1, SNRPE, CEP290, TOMM5, PHF14, RPS8, EIF2AK3, MEAF6, CLASP2, GIMAP1, DNAJC10, SYNCRIP, TRAF3IP3, SIKE1, NSMCE4A, FTSJ1, GRPEL2, GARRE1, CCT3, KLHL5, TSPAN13, ERGIC3, TIAM1, PRPS1, UBA5, RFTN1, LIPT1, KRT10, RPL10A, FASTKD2, SS18L2, PDIK1L, KLHL42, ACYP1, HDAC9, LRRC58, ATIC, GNPNAT1, IQCB1, KLHDC1, GSPT2, THOC1, DDHD1, DARS1, PSMA5, ZNF140, METAP2, GLOD4, ZC3H12D, RRP1B, MRPL21, TUBD1, GCC2, GPR18, NKTR, CNOT6L, RCN2, RPLP2, CWF19L2, TMED10, TRIM13, NIFK, NOC3L, CLEC2D, GPATCH4, RPL19, RPS9, CEP20
